Paper: PMC4976337
Source: Rummagene, which extracts columns of genes from supplementary tables. Genes are given as human symbols even where the study used another organism, and not in the table's order.

Column: srep30652.nxml--Gene_name
Caption: that have the necessary restriction enzyme sites for the combined bisulfite restriction analysis (COBRA) (**Table 1**)  Candidates for the leiomyoma-specific marker genes subjected to COBRAALX1CBLN1CCDC68CD74CORINCYP1B1DAPK1DUSP6EFEMP1EFHD1ELTD1FOXP1GATA2GRAMD3GRIN2AIGLON5KIF5CNPTX2NR5A2NTRK2NUAK1PART1PLCE1PRLSASH1SPATA18SPTBN1STEAP4TFAP2CTMEM173TUFT1WNT2BZFHX4
Genes (32): ALX1, EFEMP1, EFHD1, GRAMD2B, PRL, CYP1B1, FOXP1, NPTX2, TUFT1, SPTBN1, ADGRL4, NR5A2, WNT2B, TFAP2C, SPATA18, CCDC68, DUSP6, NUAK1, NTRK2, SASH1, DAPK1, STING1, CORIN, ZFHX4, PLCE1, CBLN1, GRIN2A, IGLON5, GATA2, KIF5C, CD74, STEAP4
